Paper: PMC13812584
Gene lists read by software from the paper's tables and supplementary files (Rummagene). Names were converted to human gene symbols, whatever the organism studied; row order is not kept.

Column: sj-pdf-1-gam-10.1177_27536130261478130.pdf-4-Unnamed_0
Genes (5): IL10 IL17A IL1B IL4 IL6
